Gene lists read by software from the paper's tables and supplementary files (Rummagene). Names were converted to human gene symbols, whatever the organism studied; row order is not kept.

Genes (6): GAPDH, ICAM1, IDO1, IRF1, JAK2, STAT1
Column: fchem-11-1259569.nxml--Gene
Caption: transcriptase (RT) (ES Science, RT001, China). Furthermore, cDNA amplification with appropriate primers to amplification (**Table 1**)  Primer sequences of target genesIDO1JAK2ICAM1NFKB1AIRF1STAT1GAPDH

Paper: PMC10588485
